Paper: PMC3313574
Gene lists read by software from the paper's tables and supplementary files (Rummagene). Names were converted to human gene symbols, whatever the organism studied; row order is not kept.

Column: ISRN.ENDOCRINOLOGY2012-536905.nxml--Gene_symbol
Caption: 1 (PCSK1) gene, brain-derived neurotrophic factor (BDNF) gene, and endocannabinoid receptor 1 (CNR1) gene (**Table 1**)  Overview of main obesity-susceptibility loci identified through candidate gene and genome-wide association studiesNEGR1LYPLA1SEC16BRASAL2TMEN18INSIG2ETV5GNPDA2CARTPCSK1TFAP2BPRLCNR1ADRB3MSRAPTERMTCH2BDNFBCDIN3DFAIM2NRXN3SH2B1ATP2A1FTOMAF vNPC1MC4RKCTD15CHST8SLC6A14CUL4B
Genes (29): ADRB3, ATP2A1, BCDIN3D, BDNF, CARTPT, CHST8, CNR1, CUL4B, ETV5, FAIM2, FTO, GNPDA2, INSIG2, KCTD15, LYPLA1, MC4R, MSRA, MTCH2, NEGR1, NPC1, NRXN3, PCSK1, PRL, PTER, RASAL2, SEC16B, SH2B1, SLC6A14, TFAP2B
